Source: Rummagene, which extracts columns of genes from supplementary tables. Genes are given as human symbols even where the study used another organism, and not in the table's order.

Genes (254): ABHD2, AGR2, ANKRD36C, ANXA1, ANXA2, APLP2, AQP5, ARHGAP27, ARL6IP1, ASPH, ATP1B1, ATP5IF1, ATP5ME, ATP5MF, ATP5MK, BBLN, BCAP31, BCL2L15, BIK, C19orf33, CALM2, CAPG, CAPN2, CAPN8, CD151, CD24, CD55, CD63, CDC42EP5, CEACAM5, CEACAM6, CHMP2A, CHMP4B, CIB1, CLDN10, CLDN4, CLDN7, CLIC1, CLIC3, CLTB, COX17, COX5A, COX6A1, COX6B1, COX6C, COX7A2, COXFA4L3, CST3, CST6, CSTB, CTSE, CTTN, CXCL17, CYBA, CYP3A5, CYSTM1, DHRS9, DYNLL1, ELF3, ELOB, EPCAM, EPS8L1, ETFB, EZR, FAM3C, FKBP2, FXYD3, GABRP, GFUS, GNG5, GPRC5A, GPX2, GPX4, GSTP1, GUK1, H1-2, H3-3A, HEBP2, HINT1, HMGA1, HSBP1, HSPB1, HSPE1, IFI27, IFI6, ISG15, ISG20, ITGA3, ITGB6, JPT1, KLK10, KLK11, KLK7, KLK8, KRT16, KRT17, KRT18, KRT19, KRT23, KRT6B, KRT7, KRT8, KRTCAP2, KRTCAP3, LAD1, LAMB3, LAMC2, LAMTOR5, LCN2, LEMD1, LGALS3, LGALS4, LIPH, LMO7, LSR, LY6D, LY6E, LYZ, MAL2, MALL, MARCKSL1, MDK, MIA, MIF, MLPH, MMP7, MRPS21, MSLN, MT-ATP6, MT-CO1, MT-CO2, MT-CO3, MT-ND1, MUC1, MUC4, MYH14, MYL12A, MYL12B, MZT2A, MZT2B, NAPRT, NDUFA1, NDUFA3, NDUFB2, NDUFB3, NDUFB4, NDUFB9, NDUFS6, NICOL1, NOP10, NQO1, OCIAD2, PDZK1IP1, PERP, PFDN2, PHLDA2, PKM, PLAAT3, PLAT, PLEC, PLPP2, PMEPA1, POLR2K, POLR2L, PON2, PPA1, PPDPF, PRDX5, PRSS3, PSCA, PSMA4, PTMA, RAB11A, RAC1, RAMP1, RBP1, RBX1, REEP3, RHOC, RNASET2, RND3, S100A10, S100A11, S100A13, S100A14, S100A16, S100A2, S100A6, S100P, SAA1, SAT1, SDC4, SDCBP2, SEC61G, SELENOS, SELENOW, SEM1, SERF2, SERPINA1, SFN, SFTA2, SH3BGRL3, SLC12A2, SLC39A4, SLC40A1, SLC44A4, SLPI, SMIM22, SNCG, SNRPG, SOX4, SPATS2L, SPINK1, SPINT2, SPRR3, SRD5A3, SSR4, SUMO1, SVIP, SYNGR2, SYT8, TACSTD2, TAGLN2, TCN1, TESC, TFF1, TFF2, TFF3, TGM2, TM4SF1, TM4SF4, TMBIM6, TMC5, TMCO1, TMEM176A, TMEM176B, TMEM54, TMPRSS4, TMSB10, TOB1, TRAM1, TSPAN1, TSPAN3, TSPAN8, TSPO, TXN, UBL5, UQCR11, UQCRQ, VAMP8, WFDC2, YWHAZ, ZG16B, ZNF706
Column: 41421_2021_271_MOESM18_ESM.xlsx-Table_S5-3-Marker_genes_of_CLUSTER_2_of_the_human_PDAC_single_cell_RNA_sequencing
Caption: B cell, T cell, fibroblast, and monocyte/macrophage (Fig. 1d; Supplementary Fig. S3 and Table **S5**)  Table S5

Genes (293): A2M, ACE, ACKR1, ACVRL1, ADAM15, ADAMTS1, ADAMTS9, ADCY4, ADGRF5, ADGRL4, AHNAK, APLNR, APOLD1, APP, AQP1, ARGLU1, ARHGAP29, ATOH8, B2M, BCAM, BHLHE40, BMPR2, BTNL9, C1orf54, CA4, CALCRL, CASKIN2, CAV1, CAV2, CAVIN1, CAVIN2, CAVIN3, CCDC85B, CCL14, CD320, CD34, CD36, CD59, CD74, CD81, CD9, CD93, CDC37, CDC42EP3, CDH5, CDKN1A, CFH, CLDN5, CLEC14A, CLIC4, CNN3, COL15A1, COL4A1, COL4A2, COX7A1, CRIM1, CRIP2, CTNNB1, CX3CL1, CXCL12, CYYR1, DDIT4, DDX5, DEPP1, DIPK2B, DLC1, DNASE1L3, DOCK9, DPYSL2, DUSP23, DUSP6, ECE1, ECSCR, EFNB2, EGFL7, EHD4, ELK3, EMCN, EMP1, EMP2, ENG, ENTPD1, EPAS1, EPHX1, ERG, ESAM, ETS1, ETS2, F2RL3, FABP4, FABP5, FAM107A, FAM110D, FAM167B, FCN3, FKBP1A, FLT1, FOSL2, FZD4, GARRE1, GAS6, GASK1B, GIMAP1, GIMAP4, GIMAP6, GIMAP7, GJA1, GNAI2, GNAS, GNG11, GRAMD1A, GRB10, GSN, HDAC7, HECW2, HEG1, HERPUD1, HES1, HEY1, HIF3A, HLA-A, HLA-B, HLA-C, HLA-DRB5, HLA-E, HSPG2, HTRA1, HYAL2, ICAM2, ID1, ID3, IFI16, IFI27, IFITM1, IFITM2, IFITM3, IFNGR1, IGFBP2, IGFBP4, IGFBP7, IL33, IL3RA, IL6ST, INSR, ITGA1, ITGA5, ITGA6, ITM2A, ITM2B, JAM2, JUNB, KANK3, KDR, KLF2, KLF4, KLF9, KTN1, LCN6, LDB2, LEPROT, LIFR, LIMCH1, LIMS2, LMCD1, LMNA, LMO2, LRRC32, MCF2L, MCTP1, MEF2C, MGLL, MGP, MGST2, MMRN2, MRPL33, MRTFB, MSN, MT1M, MT1X, MT2A, MTUS1, MYCT1, MYH9, NAA38, NCOA7, NDRG1, NEDD9, NES, NFIB, NHERF2, NOSTRIN, NOTCH4, NPDC1, NR4A1, NRP1, NUAK1, OSBPL1A, PALMD, PCDH17, PDK4, PDLIM1, PECAM1, PIK3R3, PLCB1, PLPP1, PLPP3, PLVAP, PLXND1, PODXL, PPFIBP1, PRCP, PRMT1, PRSS23, PTMA, PTPRB, PTPRG, PTPRM, RAB11A, RAB13, RAMP2, RAMP3, RAPGEF3, RBP7, RDX, RGCC, RHOC, RNASE1, RNF115, ROBO4, RPGR, S1PR1, SASH1, SEC14L1, SEC62, SELENOP, SERINC3, SGK1, SH3BP5, SLC2A3, SLC44A2, SLCO2A1, SNX3, SOCS2, SOCS3, SON, SOX17, SOX18, SOX7, SPARCL1, SPRY1, SPTBN1, SRP14, STC1, STOM, SWAP70, SYNE2, SYNPO, TACC1, TAGLN2, TCF4, TCIM, TGFBR2, THBD, THSD7A, TIE1, TIMP3, TM4SF1, TM4SF18, TMEM204, TMEM255B, TMEM88, TMSB10, TNFRSF1A, TNS2, TSC22D1, TSHZ2, TSPAN13, TSPAN7, TXNIP, UACA, UBC, VAMP5, VIM, VWA1, VWF, WARS1, WNK1, WWTR1, YBX3, YWHAE, YWHAH, ZFP36, ZNF385D
Column: 41421_2021_271_MOESM18_ESM.xlsx-Table_S5-4-Marker_genes_of_CLUSTER_3_of_the_human_PDAC_single_cell_RNA_sequencing
Caption: B cell, T cell, fibroblast, and monocyte/macrophage (Fig. 1d; Supplementary Fig. S3 and Table **S5**)  Table S5

Genes (162): ACAP1, ACTB, ALOX5AP, APOBEC3G, ARHGDIB, ARPC2, B2M, BIN2, BTG1, CCL4, CCL4L2, CCL5, CCND3, CD2, CD247, CD37, CD3D, CD3E, CD3G, CD48, CD52, CD53, CD69, CD7, CD8A, CD8B, CD96, CD99, CELF2, CFL1, CLEC2B, CLEC2D, CLIC3, CMC1, CORO1A, COTL1, CST7, CTSW, CXCR4, CXCR6, CYTIP, DDX5, DUSP2, EEF1D, EMP3, EVL, FAU, FYB1, FYN, GIMAP4, GIMAP7, GMFG, GNLY, GPR171, GPSM3, GZMA, GZMB, GZMH, GZMK, GZMM, HCST, HLA-A, HLA-B, HLA-C, HLA-E, HLA-F, HMGB2, HOPX, HSPA8, ICAM3, ID2, IFNG, IKZF1, IL2RG, IL32, IL7R, ISG20, ITGB2, ITM2A, KLRB1, KLRC1, KLRD1, LAPTM5, LCK, LCP1, LEPROTL1, LIMD2, LSP1, LTB, LYAR, MYL12A, NCOR2, NKG7, PAXX, PFN1, PIK3IP1, PLAAT4, PPP1R18, PPP2R5C, PRF1, PSMB9, PSME1, PTPN7, PTPRC, PYHIN1, RAC2, RGS1, RPL10, RPL10A, RPL13, RPL13A, RPL14, RPL19, RPL21, RPL23A, RPL26, RPL27, RPL27A, RPL28, RPL3, RPL30, RPL35A, RPL36AL, RPL41, RPL6, RPL9, RPLP1, RPLP2, RPS12, RPS14, RPS15, RPS15A, RPS18, RPS19, RPS2, RPS20, RPS25, RPS27, RPS27A, RPS29, RPS3, RPS3A, RPS4X, RPS6, RPS7, RPSA, S100A4, SARAF, SEPTIN1, SH3BGRL3, SLA, SRGN, STK17A, STK4, TBC1D10C, TMSB4X, TRAF3IP3, TSC22D3, TUBA4A, TXNIP, XCL2, ZFP36L2
Column: 41421_2021_271_MOESM18_ESM.xlsx-Table_S5-5-Marker_genes_of_CLUSTER_4_of_the_human_PDAC_single_cell_RNA_sequencing
Caption: B cell, T cell, fibroblast, and monocyte/macrophage (Fig. 1d; Supplementary Fig. S3 and Table **S5**)  Table S5

Genes (53): ANXA1, BTG1, CCL4, CCL4L2, CCL5, CD2, CD3D, CD52, CD69, CREM, CST7, CXCR4, CYTIP, DDX24, DNAJB1, DUSP2, EIF1, GZMK, H3-3B, HCST, HSP90AA1, HSPA1A, HSPA1B, HSPA6, HSPA8, HSPE1, ID2, IL32, IL7R, JUN, KLRB1, LEPROTL1, MT-ND2, MT-ND3, NCOR2, PPP2R5C, PTPRC, RGS1, RPL21, RPL23A, RPL39, RPLP2, RPS15A, RPS19, RPS25, RPS27, RPS29, SRGN, SRSF7, STK4, TNFAIP3, TSC22D3, ZFP36L2
Column: 41421_2021_271_MOESM18_ESM.xlsx-Table_S5-6-Marker_genes_of_CLUSTER_5_of_the_human_PDAC_single_cell_RNA_sequencing
Caption: B cell, T cell, fibroblast, and monocyte/macrophage (Fig. 1d; Supplementary Fig. S3 and Table **S5**)  Table S5

Genes (509): ABCC5, ADAM10, ADH5, ADIRF, AGR2, AHNAK, AIG1, AKR1C1, AKR1C2, AKR1C3, ALKBH7, ANKRD11, ANP32B, ANXA10, AP2M1, APEX1, APRT, AQP3, AR, ARMCX3, ARMCX6, ASH1L, ASPM, ATF7IP2, ATP1B3, ATP5F1B, ATP5F1C, ATP5MC3, ATP8B1, ATRX, ATXN7L3B, AURKAIP1, AZIN1, B4GALT4, BAG1, BASP1, BAZ2B, BCAP31, BCAS1, BCAT2, BHMT, BLCAP, BMP3, BNIP3, BOD1L1, BPTF, BTG2, BZW1, BZW2, CA12, CACYBP, CAMK2N1, CAPN1, CAPNS2, CAST, CCT2, CCT3, CCT5, CCT6A, CCT8, CD24, CD2AP, CD46, CD9, CDC42, CDH1, CEBPD, CENPF, CEP350, CHCHD2, CKS1B, CLCA2, CLCA4, CLDN4, CLDN7, CLMB, CLTC, COBLL1, COPA, COPB2, COX4I1, COX5A, COXFA4L2, CPNE3, CRH, CSDE1, CSTB, CTSH, CYB5A, CYB5R1, CYFIP1, DAPL1, DBI, DCAF13, DCXR, DDI2, DDT, DGKH, DHCR24, DHRS2, DHRS3, DKC1, DLX5, DMKN, DSC3, DST, DTX4, DYNC1H1, DYNLL1, EFHD2, EGLN3, EHF, EI24, EIF2AK1, EIF3B, EIF4B, EIF4EBP1, EIF4G2, EIF5, EIF6, ELF3, EMP2, ENO1, EPB41, EPRS1, ERO1A, ERP29, EVPL, EZR, FAAP20, FABP5, FABP6, FAM162A, FAM3B, FAM78B, FARP1, FASN, FAT1, FBL, FBLIM1, FBLN1, FBP1, FCRLB, FDPS, FERMT1, FGFBP1, FKBP4, FLNB, FNBP1L, FNTA, FOSB, FOXA1, FOXQ1, FSCN1, FTH1, FXYD3, GALNT1, GAPDH, GATA3, GCLC, GGCT, GJA1, GJB6, GLTP, GNAS, GNL3, GOLGA4, GOLGB1, GORASP2, GPI, GPR15LG, GPX2, GPX4, GSTM3, GSTP1, GTF2I, GTPBP4, H1-10, H1-4, H2AJ, HAS3, HDGF, HEBP2, HILPDA, HMGA1, HMGB3, HMGCS1, HNRNPC, HNRNPD, HNRNPR, HNRNPU, HP1BP3, HPGD, HSP90AA1, HSP90AB1, HSP90B1, HSPA5, HSPD1, HSPE1, HUWE1, ID1, IDH1, IER2, IGFBP3, ILF2, ILF3, INA, ITGA6, IVL, JPT1, JTB, JUND, JUP, KDELR1, KDM1A, KDM5B, KIF5B, KLF3, KLF5, KRT13, KRT17, KRT19, KRT20, KRT5, KRT7, KRT8, KTN1, LAD1, LAMC1, LCMT1, LDHA, LDHB, LRATD1, LSM7, LSR, LTBR, LYPD3, LYPD6B, LYZ, MAOA, MARCKS, MARCKSL1, MDK, MECOM, METTL26, METTL5, METTL8, MGST1, MIA3, MINDY2, MORF4L2, MPZL2, MRPL14, MRPL51, MRPS12, MRPS21, MRPS26, MSMB, MSMO1, MT-ATP6, MT-CO1, MT-CO2, MT-CO3, MT-CYB, MT-ND4, MT-ND5, MYCL, MZT2A, MZT2B, NACA, NBDY, NCBP2AS2, NCOA3, NCOA4, NDRG1, NECTIN1, NECTIN4, NET1, NFE2L2, NRIP1, NRN1, NSD3, NT5DC2, NUCKS1, NUCLEOLIN, OLA1, PA2G4, PABPC1, PAFAH1B3, PAK2, PARD3, PARK7, PAWR, PBX1, PCP4L1, PDCD5, PDK1, PDLIM1, PDXK, PEBP1, PEG10, PERP, PFKP, PFN2, PGAP1, PGK1, PGLS, PGM2, PHB1, PHB2, PIR, PKM, PLA2G2A, PLBD1, PLCG2, PLIN2, PLPP5, PLTP, PNCK, PNN, POGK, POLD2, POLR1D, PPARG, PPDPF, PPIA, PPIG, PPP1R14B, PRDX1, PRDX2, PRDX5, PRDX6, PRKDC, PRMT1, PRPF40A, PRRC2C, PRXL2A, PSMA7, PSMB4, PSMB5, PSMD7, PSMD8, PTGES3, PTGR1, PTP4A2, PTPN13, PTPRF, QSOX1, RAB11FIP1, RAB13, RAB25, RAC1, RAI14, RB1CC1, RBBP6, RBM8A, RHOU, RNF19A, RNF7, RPL10A, RPL14, RPL18, RPL18A, RPL22, RPL28, RPL29, RPL30, RPLP0, RPS11, RPS16, RPS19, RPS27A, RPS3, RPS5, RPS9, RPSA, RXRA, S100A11, S100A2, S100A6, S100P, SCAF11, SCAND1, SCCPDH, SCD, SDC1, SEMA5A, SEPTIN7, SERBP1, SERINC2, SET, SETD2, SF3B1, SFN, SFPQ, SINHCAF, SIVA1, SKAP2, SLC14A1, SLC25A3, SLC25A6, SLC2A1, SLC38A1, SLC38A2, SLC50A1, SLC6A8, SLITRK6, SLTM, SMARCA5, SMARCC1, SNRPN, SNX31, SORL1, SOWAHC, SOX4, SPAG17, SPEN, SPINT2, SQLE, SRM, SRPK1, SRPK2, SSB, SSBP4, SSR2, SSR4, STAG2, STMN1, SUPT16H, SVIL, SYNCRIP, SYTL1, TACSTD2, TAX1BP1, TBL1XR1, TBX3, TCEAL4, TCIM, TESC, TFF2, TFRC, THOC2, TIMM13, TKT, TLE5, TM7SF2, TMBIM6, TMEM147, TMEM238, TMEM54, TMEM97, TNFSF10, TNRC6A, TOMM20, TOP2A, TOP2B, TOR1AIP2, TOX3, TP63, TPI1, TPM3, TPM4, TPR, TPT1, TRAK1, TRIM24, TRIM27, TSPAN6, TSPO, TSTD1, TTC3, TUBA1C, TUBB, TUBB4B, TUFM, TXNDC17, UBA52, UBE2E3, UBE2M, UBE2S, UBE3A, UBR5, UPK1B, UPK2, UQCRH, URI1, VEGFA, VEGFB, VMP1, VPS35, VSIG2, WASF2, WEE1, WFDC2, WNT5A, YBX1, YBX3, YWHAB, YWHAZ, YY1, ZC3H15, ZFHX3, ZFPM1, ZKSCAN1, ZNF217, ZNF292, ZNF593, ZNF787, ZNF91
Column: 41421_2021_271_MOESM18_ESM.xlsx-Table_S5-7-Marker_genes_of_CLUSTER_6_of_the_human_PDAC_single_cell_RNA_sequencing
Caption: B cell, T cell, fibroblast, and monocyte/macrophage (Fig. 1d; Supplementary Fig. S3 and Table **S5**)  Table S5

Genes (287): ACTA2, ACTB, ACTG1, ACTN1, ADH1B, AEBP1, AKAP12, ALDH1A1, ANTXR1, ANXA5, APOD, ARF4, ARID5B, ASPN, BEX3, BGN, C11orf96, C12orf57, C1QTNF3, C1R, C1S, C3, C7, CALD1, CALU, CAPZB, CAVIN1, CAVIN3, CCDC80, CCN1, CCN2, CD63, CD99, CDH11, CERCAM, CFD, CFH, CHPF, CLEC11A, CNN2, CNN3, COL10A1, COL11A1, COL12A1, COL14A1, COL16A1, COL1A1, COL1A2, COL3A1, COL4A1, COL4A2, COL5A1, COL5A2, COL6A1, COL6A2, COL6A3, COL8A1, COLEC11, COMP, COX7A1, CPE, CRISPLD2, CSRP1, CST1, CST3, CTHRC1, CTSC, CTSK, CXCL12, CXCL14, CYB5R3, CYBRD1, CYGB, CYP1B1, DCN, DDR2, DKK3, DPT, DPYSL3, DSTN, EFEMP1, EFEMP2, EGR1, EID1, ELN, EMILIN1, EMP1, F2R, F3, FAP, FBLN1, FBLN2, FBLN5, FBN1, FBXO32, FGF7, FIBIN, FILIP1L, FKBP10, FKBP7, FLNA, FN1, FNDC1, FRZB, FSTL1, FXYD1, GADD45A, GADD45B, GAS1, GAS6, GEM, GGT5, GJB2, GOLIM4, GPNMB, GPX3, GPX8, GREM1, GSN, HCFC1R1, HOPX, HSP90B1, HSPB1, HSPB6, HTRA1, HTRA3, ID3, IFITM3, IGF1, IGFBP3, IGFBP4, IGFBP5, IGFBP6, IGFBP7, IGFL2, INAFM1, INHBA, ISLR, ITGB1, ITGB5, ITGBL1, KCNE4, KDELR2, LAMB1, LAPTM4A, LGALS1, LGALS3BP, LHFPL6, LIMA1, LOX, LOXL1, LRP1, LTBP1, LTBP2, LTBP4, LUM, LXN, MAP1B, MARCKS, MATN3, MFAP2, MFAP4, MFAP5, MFGE8, MGP, MIF, MMP11, MMP14, MMP2, MORF4L1, MORF4L2, MOXD1, MRC2, MT2A, MXRA5, MXRA8, MYL9, MYLK, NAP1L1, NBL1, NEXN, NNMT, NR2F1, NR4A1, NTM, NUPR1, OGN, OLFML3, OMD, OSTC, P4HB, PALLD, PAM, PCOLCE, PDGFRA, PDGFRB, PDGFRL, PDLIM2, PDLIM3, PDLIM7, PDPN, PHLDA1, PHPT1, PLA2G2A, PLAC9, PLAT, PLAU, PLD3, PLTP, PLXDC2, PMP22, PODN, POSTN, PPIB, PPIC, PRELP, PRRX1, PRSS23, PTGDS, PTK7, PTMS, RAB31, RAB34, RABAC1, RARRES1, RARRES2, RCN3, RGS16, RND3, RPS27L, RUNX1, SDC2, SEC61G, SELENOM, SELENOP, SEPTIN11, SEPTIN7, SERPINE1, SERPINF1, SERPING1, SERPINH1, SFRP2, SFRP4, SMIM3, SMOC2, SOX4, SPARC, SPATS2L, SPON1, SPON2, SRPX, SSPN, SUGCT, SULF1, TAGLN, TAX1BP3, TCEAL4, TCEAL9, TCF4, TGFB1I1, TGFBI, THBS1, THBS2, THBS4, THY1, TIMP1, TIMP2, TIMP3, TMED2, TMEM119, TMEM176A, TMEM176B, TMEM45A, TMEM98, TNFAIP6, TPM1, TPM2, TPM4, TSHZ2, TSPAN4, TUBA1A, TUBB, VCAN, VIM, VKORC1, VMP1, ZFP36L1
Column: 41421_2021_271_MOESM18_ESM.xlsx-Table_S5-8-Marker_genes_of_CLUSTER_7_of_the_human_PDAC_single_cell_RNA_sequencing
Caption: B cell, T cell, fibroblast, and monocyte/macrophage (Fig. 1d; Supplementary Fig. S3 and Table **S5**)  Table S5

Genes (222): A2M, ACTA2, ACTG2, ACTN1, ADAMTS1, ADAMTS4, ADCY3, ADGRA2, ADIRF, AEBP1, AKAP12, ANGPT2, AOC3, APOLD1, ARID5B, ARPC1A, ASPN, AXL, BGN, C11orf96, C12orf57, C1QTNF1, C1R, C1S, CALD1, CALM2, CAV1, CAVIN1, CAVIN3, CBX6, CCDC102B, CCDC3, CCL2, CCL21, CCN1, CD151, CD59, CDH6, CEBPD, CHCHD10, CHN1, CNN1, CNN3, COL14A1, COL18A1, COL4A1, COL4A2, COL6A1, COL6A2, COLEC11, COX4I2, COX7A1, COXFA4L2, CPE, CPM, CRIP1, CRIP2, CRISPLD2, CRYAB, CSRP1, CSRP2, CYB5R3, CYGB, DKK3, DSTN, EBF1, EDNRB, EFHD1, EHD2, EID1, EIF4A1, ENPEP, EPAS1, EPS8, FABP4, FAM162B, FHL1, FILIP1L, FKBP5, FLNA, FOXS1, FRZB, FXYD1, FXYD6, GADD45B, GEM, GGT5, GJA4, GJC1, GPX3, GUCY1B1, HCFC1R1, HES4, HEYL, HIGD1B, HSPB1, HSPB6, ID3, ID4, IFITM1, IFITM2, IFITM3, IGFBP2, IGFBP4, IGFBP5, IGFBP7, ITGA1, ITGA7, ITGB1, JAG1, JUNB, KANK2, KCNE4, KCNJ8, KLHL23, LAPTM4A, LBH, LGALS1, LGI4, LHFPL6, LMNA, LMOD1, LPP, MAP1B, MAP3K20, MAP3K7CL, MCAM, MEF2C, MFAP4, MFGE8, MGP, MGST3, MT1A, MT1E, MT1M, MT1X, MT2A, MTHFD2, MYH11, MYH9, MYL6, MYL9, MYLK, MYO1B, NDRG2, NEXN, NID1, NOTCH3, NR2F2, NR4A1, NUPR1, OAZ2, PALLD, PCOLCE, PDGFA, PDGFRB, PDK4, PGF, PHLDA1, PHLDA2, PKIG, PLAC9, PLN, PLXDC1, PPP1CB, PPP1R12A, PPP1R12B, PPP1R14A, PTEN, PTGIR, PTMA, PTMS, PTN, PTP4A3, RASD1, RBPMS, RCAN2, RERGL, RGS5, RHOB, RNF152, S100A4, S1PR3, SBDS, SDC2, SELENOM, SELENOW, SEPTIN4, SEPTIN7, SERPINE1, SERPINF1, SERPING1, SH3BGRL, SLIT3, SMOC2, SNCG, SOD3, SPARC, SPARCL1, STEAP4, STOM, SYNPO2, TAGLN, TBX2, TFPI, TGFB1I1, THBS1, THBS4, THY1, TIMP1, TIMP3, TINAGL1, TNS1, TPM1, TPM2, TPM4, TPPP3, TSC22D1, VIM, VMP1, ZEB2, ZFHX3
Column: 41421_2021_271_MOESM18_ESM.xlsx-Table_S5-9-Marker_genes_of_CLUSTER_8_of_the_human_PDAC_single_cell_RNA_sequencing
Caption: B cell, T cell, fibroblast, and monocyte/macrophage (Fig. 1d; Supplementary Fig. S3 and Table **S5**)  Table S5

Genes (180): ABRACL, ACAP1, ACTB, ARHGDIB, B2M, BATF, BIRC3, BTG1, CD2, CD247, CD27, CD37, CD3D, CD3E, CD3G, CD48, CD52, CD53, CD69, CD7, CELF2, CLEC2D, CORO1A, CORO1B, CXCR4, CYTIP, DDX5, EEF1A1, EEF1B2, EEF1D, EIF3E, EIF3F, EMP3, EVL, FAU, FXYD5, FYB1, GIMAP4, GIMAP7, GMFG, GPR171, GPSM3, GSTK1, GZMK, HCST, HLA-A, HLA-B, HLA-C, HLA-E, HLA-F, HMGB2, HSPA8, ICAM3, IKZF1, IL2RG, IL32, IL7R, ISG20, ITM2A, JUNB, KLRB1, LAPTM5, LCK, LDHB, LEPROTL1, LIMD2, LSP1, LTB, MYL12A, NCOR2, NFKBIA, NOP53, PFN1, PIK3IP1, PLAAT4, PPP2R5C, PSMB9, PSME1, PTPRC, RAC2, RACK1, RGS1, RGS10, RHOH, RORA, RPL10, RPL10A, RPL11, RPL12, RPL13, RPL13A, RPL14, RPL15, RPL17, RPL18, RPL18A, RPL19, RPL21, RPL22, RPL23, RPL23A, RPL24, RPL26, RPL27, RPL27A, RPL28, RPL29, RPL3, RPL30, RPL31, RPL32, RPL34, RPL35, RPL35A, RPL36, RPL36AL, RPL37, RPL38, RPL39, RPL4, RPL41, RPL5, RPL6, RPL7, RPL7A, RPL8, RPL9, RPLP1, RPLP2, RPS10, RPS12, RPS13, RPS14, RPS15, RPS15A, RPS16, RPS18, RPS19, RPS2, RPS20, RPS21, RPS23, RPS25, RPS27, RPS27A, RPS28, RPS29, RPS3, RPS3A, RPS4X, RPS4Y1, RPS5, RPS6, RPS7, RPS8, RPS9, RPSA, S100A4, SARAF, SELL, SEPTIN1, SH3BGRL3, SLA, SPOCK2, SRGN, STK17B, STK4, TMSB4X, TNFAIP3, TNFRSF18, TNFRSF4, TOMM7, TPT1, TRAF3IP3, TSC22D3, TUBA4A, TXNIP, UBA52, UCP2, ZFP36L2
Column: 41421_2021_271_MOESM18_ESM.xlsx-Table_S5-10-Marker_genes_of_CLUSTER_9_of_the_human_PDAC_single_cell_RNA_sequencing
Caption: B cell, T cell, fibroblast, and monocyte/macrophage (Fig. 1d; Supplementary Fig. S3 and Table **S5**)  Table S5

Genes (396): ABCC3, ABHD11, ABHD17C, ABHD2, ACHE, ACSS2, ACTN4, ADAP1, ADM, AGPAT2, AGR2, AGR3, AKAP19, AKR1B10, AKR1C3, AKR7A3, ALDOB, AMN, ANG, ANKRD37, ANKRD40CL, ANPEP, ANXA10, ANXA13, AOC1, AP3S1, APOBEC1, APOL1, ARL6IP1, ARLN, ASPH, ATP10B, ATP1B1, ATP5IF1, ATP5MF, ATP5MK, ATP8B1, BACE2, BFAR, BHLHE40, BIK, BIRC3, BNIP3L, BRI3, BST2, C12orf75, C19orf33, C4BPB, CA2, CA9, CAPN5, CAPN8, CCDC68, CCL20, CD164, CD55, CD82, CD9, CDC42EP5, CDH1, CDH17, CDHR5, CDX2, CEACAM5, CEACAM6, CES2, CFDP1, CFL1, CHCHD2, CHMP4B, CHPT1, CIAO2B, CIB1, CISD3, CLDN15, CLDN18, CLDN23, CLDN3, CLDN4, CLDN7, CLINT1, CLTB, CMBL, CMPK1, COL17A1, COX5A, COX5B, COX6B1, COX6C, COX7B, COX7C, COX8A, COXFA4L2, COXFA4L3, CRACR2B, CREB3L1, CSTB, CTNNA1, CTSE, CTTN, CXADR, CXCL5, CYB5A, CYP2S1, CYP3A4, CYP3A5, CYSTM1, DMBT1, DNM2, DSC2, DSG2, DSP, DUOX2, DUOXA2, DYNLRB1, EFHD2, EFNA1, EGLN3, EIF1AX, ELF3, ELOB, EPCAM, EPS8, EPS8L3, EPSTI1, ERBB3, ERO1A, ETNK1, EZR, F11R, F2RL1, FABP1, FABP2, FHL2, FTH1, FXYD3, GABRP, GALNT3, GAPDH, GCNT3, GDF15, GFPT1, GMDS, GOLM1, GPI, GPRC5A, GPRC5C, GPX2, GSKIP, GSTP1, H1-0, H1-2, H2AC25, H2AC6, H2AJ, H2BC5, HEPH, HIGD2A, HMGCS1, HNF4A, HOXB7, HPCAL1, HSBP1L1, HSD17B11, HSD17B2, HTATIP2, IFI27, IFI6, IFT172, INAVA, ISG15, ITGB4, JPT1, JUND, JUP, KCNE3, KCNK1, KDELR2, KLF5, KLK10, KRT18, KRT19, KRT20, KRT8, KRTCAP3, LDHA, LDLR, LGALS2, LGALS3, LGALS3BP, LGALS4, LGR4, LIMA1, LIPH, LLGL2, LMO4, LMO7, LPCAT4, LPIN2, LSM4, LSR, LY6E, LY6K, LYZ, MACC1, MAL2, MALL, MARCKSL1, MDK, MGST2, MGST3, MISP, MPST, MSLN, MT-CO1, MT-CO2, MT-ND1, MT-ND2, MT-ND4, MT1E, MT1G, MT1H, MUC1, MUC13, MUC17, MUC3A, MUC5AC, MUCL3, MXD1, MYH14, MYL12A, MYL12B, NAPRT, NDFIP2, NDRG1, NDUFA1, NDUFA7, NET1, NHERF1, NOP10, NOSIP, NQO1, NT5C3A, OCLN, OLFM4, ONECUT2, P4HA1, P4HB, PAG1, PCK1, PDLIM1, PDZK1IP1, PGK1, PHGR1, PI3, PIGR, PIM3, PKDCC, PKP3, PLA2G10, PLAC8, PLCB3, PLEKHA1, PLP2, PLS1, POLD4, PPDPF, PPP1R14D, PPP1R16A, PPP1R1B, PRAP1, PRELID1, PRELID3B, PRR13, PRR15L, PRSS3, PRSS8, PSCA, PSME1, RAB11FIP1, RAB25, RAB27B, RAB40B, RAC1, RASSF6, RASSF7, RBCK1, RBIS, RBM47, REG4, RHPN2, RIOK3, RNF128, RNF186, ROMO1, RPL36, RPL36A, RPL37, RPL37A, RPL39, RPL8, RPLP2, RPS21, RPS27L, RPS29, RRBP1, S100A10, S100A14, S100A16, S100A6, S100P, SCD, SCP2, SDCBP2, SEC61G, SELENOP, SELENOS, SEM1, SEPHS2, SERINC2, SERPINB1, SFN, SHROOM3, SLC16A3, SLC25A37, SLC35A3, SLC39A14, SLC39A4, SLC40A1, SLC44A4, SLC5A1, SLC6A8, SLIRP, SLPI, SMIM22, SMIM24, SMIM31, SNRPG, SPATS2L, SPINK1, SPINK4, SPINT1, SPINT2, SPTBN1, SQSTM1, SRI, ST14, ST6GALNAC1, STARD10, SULT1C2, TAF1D, TCF7L2, TFF1, TFF2, TFF3, TINAGL1, TJP3, TM4SF1, TM4SF20, TM4SF4, TM4SF5, TM9SF3, TMBIM1, TMC5, TMEM141, TMEM258, TMEM45B, TMEM54, TMEM92, TMPRSS4, TPD52, TPI1, TRIM31, TRIM54, TSPAN1, TSPAN3, TSPAN8, TXN, UBE2B, UFM1, UQCRH, UQCRQ, USH1C, VAMP8, VAPA, VDAC1, VDAC2, VEGFA, VIL1, VILL, VMP1, VSIG2, WDR45B, YWHAZ, ZNF706, ZNHIT1
Column: 41421_2021_271_MOESM18_ESM.xlsx-Table_S5-11-Marker_genes_of_CLUSTER_10_of_the_human_PDAC_single_cell_RNA_sequencing
Caption: B cell, T cell, fibroblast, and monocyte/macrophage (Fig. 1d; Supplementary Fig. S3 and Table **S5**)  Table S5

Genes (69): ALB, AMY2A, AMY2B, AQP8, ATF3, AZGP1, C3, CD24, CEL, CELA2A, CELA2B, CELA3A, CELA3B, CLPS, CPA1, CPA2, CPB1, CTRB1, CTRB2, CTRC, CTRL, CUZD1, CXCL2, ERP27, ERRFI1, FGL1, GAMT, GATM, GP2, GSTA1, GSTA2, HSPB1, IGFBP2, IL32, INS, KLK1, LGALS2, MMP7, MT-ND1, MT-ND3, MT1E, MT1F, MT1G, MT1H, MT1M, MT1X, NUPR1, OLFM4, P4HB, PDIA2, PLA2G1B, PNLIP, PNLIPRP1, PRSS1, PRSS2, PRSS3, RBP1, REG1A, REG1B, REG3A, REG3G, RNASE1, SERPINI2, SOD2, SPINK1, SYCN, TM4SF1, TMEM97, XBP1
Column: 41421_2021_271_MOESM18_ESM.xlsx-Table_S5-12-Marker_genes_of_CLUSTER_11_of_the_human_PDAC_single_cell_RNA_sequencing
Caption: B cell, T cell, fibroblast, and monocyte/macrophage (Fig. 1d; Supplementary Fig. S3 and Table **S5**)  Table S5

Genes (547): ABI3BP, ACAA2, ACTA2, ACTB, ACTG1, ADAM12, ADAMTS2, ADH1B, AKAP12, AKR7A2, ALDH1A3, ALPL, ANAPC11, ANGPTL2, ANGPTL4, ANXA2, ANXA5, ANXA6, AP2M1, AP2S1, AP3S1, ARF4, ARID5B, ARL1, ARL2BP, ARL3, ARPC1A, ASPN, ASS1, ATOX1, ATP5F1A, ATP5F1B, ATP5MC1, ATP5MC3, ATP6V0E1, BASP1, BEX3, BGN, BIRC5, BMP1, BSG, C11orf24, C12orf57, C19orf53, C1QBP, C1QTNF3, C1QTNF6, C1R, C1S, C1orf122, C3, CALD1, CALR, CALU, CAPZB, CAVIN1, CAVIN3, CCDC34, CCDC80, CCL11, CCL2, CCN1, CCN2, CCT7, CD151, CD248, CD63, CD99, CDH11, CDK4, CERCAM, CFD, CFL1, CHCHD2, CHID1, CHPF, CILP, CISD1, CKAP4, CLEC11A, CLTA, CNN3, CNPY2, COL12A1, COL14A1, COL16A1, COL1A1, COL1A2, COL3A1, COL5A1, COL5A2, COL6A1, COL6A2, COL6A3, COL8A1, COMP, COPE, COPS9, COPZ2, CPE, CPXM1, CRABP2, CREB3L1, CRELD2, CRISPLD2, CRTAP, CTHRC1, CTSC, CTSK, CXCL12, CXCL14, CYP1B1, DAD1, DCN, DDOST, DPT, DPYSL3, DYNLL1, ECM1, EEF1A1, EEF1B2, EFEMP1, EFEMP2, EID1, EIF3F, EIF3I, EIF4A1, EIF5A, ELN, EMILIN1, EMP3, ENG, ENO1, ERGIC3, ERI3, ERLEC1, ETFB, F3, FAM114A1, FAM229B, FAP, FBLN1, FBLN2, FBLN5, FBN1, FERMT2, FGF7, FHL3, FIBIN, FIBP, FKBP10, FKBP11, FKBP14, FKBP7, FN1, FSTL1, FUNDC2, GABARAPL2, GALNT2, GAPDH, GAS1, GDI2, GFPT2, GGH, GJB2, GLIPR2, GLRX, GLT8D1, GLT8D2, GMPPA, GOPC, GPC6, GPX7, GPX8, GSTO1, GSTP1, GTF2H5, GTF3C6, GUK1, GXYLT2, H2AZ1, H4C3, HDLBP, HM13, HMGN2, HSP90B1, HSPA5, HSPB1, HSPB6, HTRA3, ID3, IFI27L2, IFITM3, IFT20, IGF1, IGFBP4, IGFBP5, IGFBP6, IKBIP, ILF2, IMPDH2, INAFM1, ISLR, ISOC2, ITGBL1, JTB, KDELR1, KDELR2, KDELR3, KRT10, LAMA4, LAPTM4A, LDHA, LDHB, LGALS1, LGALS3BP, LGMN, LIMA1, LMAN1, LMAN2, LMCD1, LMNA, LOX, LOXL1, LOXL2, LRP1, LRRC17, LRRC59, LSM7, LTBP2, LUM, LXN, LY6E, MAGED1, MAGED2, MANF, MAP1A, MAP1B, MCUB, MDFI, MDH2, MED8, MEDAG, MFAP2, MFAP4, MFAP5, MGP, MGST1, MLF2, MMP2, MMP23B, MORF4L2, MPG, MRC2, MRFAP1, MRPL17, MRPL51, MSRB2, MT1E, MT1X, MT2A, MTCH1, MXRA5, MXRA8, MYC, MYDGF, MYL6, MYL9, MZT2B, NBL1, NDN, NDUFAB1, NDUFAF2, NDUFAF8, NDUFB11, NDUFB2, NDUFS5, NDUFS6, NENF, NEXN, NFYB, NME1, NME4, NNMT, NPM1, NPM3, NUCB1, NUCB2, NUPR1, OAF, OAT, OGN, OLFML2B, OLFML3, OST4, OSTC, P3H1, P3H3, P3H4, P4HA2, P4HB, PALLD, PARK7, PARVA, PCLAF, PCOLCE, PDGFRA, PDGFRL, PDIA3, PDIA4, PDIA5, PDIA6, PDLIM2, PDLIM3, PDLIM4, PDLIM7, PDPN, PFN1, PGAM1, PGM1, PGM3, PHPT1, PI16, PKM, PLA2G2A, PLAC9, PLAT, PLAU, PLD3, PLIN2, PLIN3, PLOD1, PLOD2, PLPP1, PMP22, PODN, POLR2L, POMP, POSTN, PPIB, PPIC, PPP1R14B, PRAF2, PRDX1, PRDX4, PRDX5, PRDX6, PRELID1, PROCR, PRRX1, PRRX2, PRSS23, PSMA4, PSMA7, PSMB1, PSMB3, PSMB5, PSMB6, PSMD8, PTGIS, PTGS1, PTMS, PTTG1, PTX3, PXDN, PYCR1, RAB13, RAB1A, RAB2A, RAB32, RAB34, RABAC1, RACK1, RAN, RANBP1, RARRES1, RARRES2, RBM3, RCN1, RCN3, RER1, REXO2, RHOA, RHOBTB3, RHOC, RNASEH2C, RNH1, RPL10A, RPL12, RPL13A, RPL18A, RPL22L1, RPL23, RPL27, RPL27A, RPL28, RPL29, RPL3, RPL37A, RPL4, RPL6, RPL7, RPL7A, RPL8, RPLP0, RPLP1, RPN2, RPS12, RPS18, RPS2, RPS23, RPS24, RPS27L, RPS3, RPS3A, RPS4Y1, RPS5, RPS6, RPSA, RRAGA, RRBP1, RTL8C, RTN4, RTRAF, S100A10, S100A13, S100A16, SAR1A, SCG2, SCRG1, SDF2L1, SDF4, SEC11A, SEC13, SEC61B, SEC61G, SELENOM, SEMA3C, SEPTIN11, SERF2, SERP1, SERPINE1, SERPINE2, SERPINF1, SERPING1, SERPINH1, SF3B5, SFRP2, SFRP4, SH3PXD2A, SIL1, SLC12A8, SLC25A3, SMIM3, SMYD3, SNAI2, SNF8, SNRPF, SNX3, SPARC, SPON1, SPON2, SRA1, SRM, SRPRB, SRPX, SRPX2, SRSF9, SSBP1, SSR1, SSR2, SSR3, SSR4, STEAP1, STMP1, STRAP, SULF1, SULF2, SURF4, SWI5, TAGLN, TAX1BP3, TCEAL9, TCF21, TENT5A, TFG, TGFB1I1, TGFBI, THBS1, THBS2, THBS3, THY1, TIMM13, TIMM17A, TIMM8B, TIMP1, TIMP2, TK1, TMED10, TMED2, TMED3, TMED9, TMEM100, TMEM119, TMEM14C, TMEM167A, TMEM176A, TMEM176B, TMEM208, TMEM45A, TMSB10, TNC, TNFAIP6, TNFRSF12A, TNXB, TP53I3, TPI1, TPM1, TPM2, TPM4, TPPP3, TPST1, TSPAN2, TSPAN4, TTC3, TUBA1A, TUBA1B, TUBA1C, TUBB, TUBB6, TXN, TXNL4A, TYMS, UAP1, UCHL1, UGDH, UQCC2, UROS, VCAN, VIM, VKORC1, YBX1, YIF1A, YIF1B, YIPF2, YIPF5, ZNHIT1
Column: 41421_2021_271_MOESM18_ESM.xlsx-Table_S5-13-Marker_genes_of_CLUSTER_12_of_the_human_PDAC_single_cell_RNA_sequencing
Caption: B cell, T cell, fibroblast, and monocyte/macrophage (Fig. 1d; Supplementary Fig. S3 and Table **S5**)  Table S5

Genes (134): BANK1, BIRC3, BTG1, CCR7, CD37, CD48, CD52, CD53, CD69, CD74, CD79A, CD79B, CD83, CORO1A, CXCR4, EEF1A1, EEF1B2, EEF1D, EEF2, ELF1, EVI2B, EZR, FAU, FCMR, GPR183, HERPUD1, HLA-DMA, HLA-DPA1, HLA-DPB1, HLA-DQA1, HLA-DQA2, HLA-DQB1, HLA-DRA, HLA-DRB1, IRF8, LAPTM5, LIMD2, LTB, LY86, LY9, MEF2C, MS4A1, NCF1, NOP53, NR4A2, PFDN5, RAC2, RACK1, RCSD1, REL, RPL10, RPL10A, RPL11, RPL12, RPL13, RPL13A, RPL14, RPL15, RPL17, RPL18, RPL18A, RPL19, RPL21, RPL22, RPL23, RPL23A, RPL26, RPL27, RPL27A, RPL28, RPL29, RPL3, RPL30, RPL31, RPL32, RPL34, RPL35, RPL35A, RPL36, RPL36A, RPL37, RPL37A, RPL38, RPL39, RPL4, RPL41, RPL5, RPL6, RPL7, RPL7A, RPL8, RPL9, RPLP1, RPLP2, RPS10, RPS11, RPS12, RPS13, RPS14, RPS15, RPS15A, RPS16, RPS17, RPS18, RPS19, RPS2, RPS20, RPS21, RPS23, RPS25, RPS27, RPS27A, RPS28, RPS29, RPS3, RPS3A, RPS4X, RPS5, RPS6, RPS7, RPS8, RPS9, RPSA, SELL, SMIM14, STK17A, TCL1A, TNFRSF13C, TOMM7, TSC22D3, TXNIP, UBA52, VPREB3, YPEL5
Column: 41421_2021_271_MOESM18_ESM.xlsx-Table_S5-14-Marker_genes_of_CLUSTER_13_of_the_human_PDAC_single_cell_RNA_sequencing
Caption: B cell, T cell, fibroblast, and monocyte/macrophage (Fig. 1d; Supplementary Fig. S3 and Table **S5**)  Table S5

Paper: PMC8149399 (part 2 of 3)
